Paper: PMC9279493
Source: Rummagene, which extracts columns of genes from supplementary tables. Genes are given as human symbols even where the study used another organism, and not in the table's order.

Column: 41419_2022_5057_MOESM12_ESM.xlsx-IL21_posiitve_cells-gene
Caption: TIGIT, CD40LG as well as the B cell differentiation factor Blimp-1 (PRDM1) (Supplementary File **S1**)  Supplementary File S1
Genes (314): ACP5, ACTG1, ADAM19, AHI1, AHR, AHSA1, AIF1, AKAP13, ANKRD12, ARAP2, AREG, ARHGDIB, ARID4B, ARID5A, ARID5B, ASAH1, ASXL1, ATP2B4, ATXN1, BATF, BHLHE40, BICDL1, BIRC3, BTG1, BTG3, C1orf162, CACYBP, CAMK4, CBLB, CCL3, CCL4L2, CCNH, CCR6, CCR7, CD2, CD28, CD3D, CD3E, CD4, CD40LG, CD5, CD6, CD68, CD69, CD7, CD82, CD96, CDK6, CDKN1B, CELF2, CEMIP2, CFLAR, CITED2, CKS2, CLEC2D, CNIH1, CNN2, CNOT6L, CORO1B, COTL1, CREM, CRYBG1, CST3, CTLA4, CTSB, CTSS, CTSW, CXCL13, CXCR3, CXCR4, CXCR6, CYBA, CYTIP, DDIT4, DDX24, DNAJB1, DNPH1, DUSP16, DUSP2, DUSP4, DUSP5, EEIG1, EIF5, ELF1, ELOVL5, EML4, EMP3, EPC1, ETS1, EZR, FAM107B, FAM177A1, FAS, FCER1G, FKBP5, FNBP1, FOXN2, FTL, FYB1, FYN, GABARAP, GADD45G, GALM, GAPDH, GATA3, GBP2, GCHFR, GK, GNA15, GNG2, GNLY, GPRIN3, GRAMD1A, GRN, GSPT1, GSTP1, GYPC, H1-10, H2AZ1, H2AZ2, H3-3B, H4C3, HINT1, HLA-A, HLA-DQB1, HLA-DRB5, HMGB1, HMGB2, HMGN1, HNRNPLL, HNRNPUL1, HSP90AA1, HSP90AB1, HSPA1A, HSPA8, HSPD1, HSPE1, HSPH1, ICOS, IFI16, IFITM3, IFNG, IKZF3, IL21, IL32, IL6ST, IL7R, INPP4B, IPCEF1, IQGAP1, ISG20, ITGA4, ITK, ITM2A, ITM2B, ITPR1, JMY, JPT1, KIF5B, KLF6, KLRB1, KPNA2, LAG3, LCK, LDHA, LDLRAD4, LEPROTL1, LGALS1, LGALS3, LITAF, LPIN2, LRBA, LYST, LYZ, MAF, MAP1LC3A, MATK, MCL1, MFHAS1, MIF, MT-ND4, MT1E, MTHFD2, MYH9, MYL12A, MZT2A, NAB1, NAP1L4, NASP, NCOR2, NDUFV2, NIBAN1, NMB, NOP58, NPC2, NPDC1, NPM1, NR3C1, NSD3, NUDT21, ORAI1, P2RY10, PBX4, PBXIP1, PDCD1, PDCL3, PDE4D, PELI1, PER1, PFKFB3, PGAM1, PHTF2, PIK3IP1, PIM2, PKM, PLEK, PLIN2, PMAIP1, PPP1R16B, PPP1R2, PRDM1, PSAP, PTGER4, PTP4A1, PTTG1, RAB27A, RALA, RAN, RBMS1, RBPJ, RCAN3, RELB, RGCC, RGS1, RHBDD2, RHOH, RNF19A, RNF213, RORA, RSBN1, RSRC2, S100A6, SAMSN1, SARAF, SESN3, SFPQ, SFXN1, SH2D1A, SIAH2, SIRAL2, SLA, SLBP, SLC2A3, SLC7A5, SMAP2, SMARCA2, SMC4, SMC5, SNX9, SOCS1, SOCS3, SOD1, SOD2, SPOCK2, SPTAN1, SRGN, SRSF2, SRSF7, STAT3, STAT5A, STING1, STK17A, STK17B, STMN1, SUB1, TAGAP, TANK, TARS3, TENT5C, TIGIT, TKT, TNFAIP3, TNFAIP8, TNFRSF18, TNFRSF25, TNFRSF4, TNFSF8, TNIK, TOX, TOX2, TP53INP1, TPI1, TRAF1, TRAT1, TSC22D3, TSHZ2, TSPYL2, TUBA1B, TUBB, TYROBP, UBC, UBE2B, UHRF2, WIPF1, WNK1, YPEL5, YWHAB, ZC3H7A, ZC3HAV1, ZFP36L1, ZFP36L2, ZNF331, ZNF831, ZNRF1
